Paper: PMC10586664
Gene lists read by software from the paper's tables and supplementary files (Rummagene). Names were converted to human gene symbols, whatever the organism studied; row order is not kept.

Column: fonc-13-1206482.nxml--Gene
Caption: to investigate the influence of KRAS pathogenic mutation on the CRC tissue DEGs ( **Table 6**)  Top 10 up- and downregulated DEGs identified in KRAS-positive compared to KRAS-negative CRC; logFC, and corresponding p-values were estimated by the Reactome v83IL12ANMIHSPD1GZMBMIFEGFXCL1HLA-GAIMP1CD40
Genes (12): CCL20, CCL5, CCR4, CXCL11, EIF2AK2, IL6R, IRF7, MIF, NR3C1, RIPK2, TNFRSF4, TNFSF10

Column: fonc-13-1206482.nxml--gene
Genes (5): BLNK, CCR4, MICB, RIPK2, TNFSF10
